Paper: PMC7771093 (part 2 of 2)
Gene lists read by software from the paper's tables and supplementary files (Rummagene). Names were converted to human gene symbols, whatever the organism studied; row order is not kept.

Column: 12920_2020_827_MOESM1_ESM.xlsx-ChRCC-Hugo_Symbol
Caption: expression of pathway genes of kidney cancer from TCGA, encompassing 485 ccRCC, 273 PRCC, 8**1**  Additional file 1: Table S1. Differentially expressed genes within pathways
Genes (2234): SERPINE1 TPP1 RPL7A RBM8A SSX2IP SEMA6D SELP C4BPB PRICKLE2 CCL2 GCNT3 ASNS NRG3 CPE HMGCL GPD1L HYAL4 DLL4 PPIL1 NDUFA6 EME1 RPS6KA6 HLA-F ACSM1 MYLK3 PAK4 NRXN2 CD274 KIR2DL4 C3AR1 GRIN2D TRIP10 HES5 ABCA4 RHOQ DYNC2LI1 PLA2G3 PLXNA1 WNT10B ALG11 SEC11C RB1 GPX4 ALDH3B2 PSEN2 PRPF38A GNAI1 MIF MGAT5 ST3GAL5 SELPLG POLD4 CHRNA3 RAG1 ACSL1 CYP26C1 SHMT1 ABCG4 AP3M1 POLR1D UPP2 RPL36 NTRK3 MAG ICA1 ITGA3 PDE9A TNFSF12 IRS2 FCER1A SHMT2 SARDH EFNB1 ACVR2A A2M ETS2 DTX3L SLC27A1 SEMA3G FUT1 TUBA1B MTMR6 ERCC6 RPL32 NRG1 SLC8A1 CA7 ARHGEF4 TSC1 C1QB H4C16 NDUFB1 ALDH1B1 RPS16 PAPSS1 NADSYN1 ME3 UGT2A1 DUSP8 CYP3A7 NRG4 ACAA2 TAF4 ENPP1 KMT5C TAS2R19 NUDT19 MAP3K13 ACOT8 CDH4 BMPR2 SOCS2 XYLB RELT NME7 ACADL MVD PLXNA3 LIG4 CHMP2A ARPC3 PTGDS FGD3 S1PR3 GK MYH15 HADH ATP6V1A PRF1 UPP1 LAMA4 PER2 IL17RA HSP90AA1 SLC25A6 PLA2G4F GRM2 ULK2 PIK3R1 GCLC CFTR RAB31 CFH CD22 AK5 POLR2J2 DUSP4 JUN MDH2 OPLAH RPA2 CNOT3 GDF5 AP1B1 ADRA1D PIK3R5 GRID2 SLIT3 SUCLG1 GALK1 H3C4 PTGER4 ATG4C RPL14 TXNL4A PRPH ECHS1 TLR3 HLA-G CYBA F2RL1 CSNK2A1 IDE DUSP1 PSMB8 MMP9 ACYP2 CASP9 ALDH1A2 ADRA2C SMC1B REC8 FASN CTSZ SULT2B1 GOT1 FZD2 CHRNB2 NDUFA1 CCNB2 GUCY1B1 EDC3 CLDN11 AKT2 ABCC3 ATP6V1D CEL PROC ID4 MCM3 DLAT ALG12 TXNRD2 PATL1 ABCC2 AIM2 EIF2AK3 ITPR1 GNG2 ACOT4 PRKAG1 NKD1 PDGFA TCF7 AP1S3 PHYH ENTPD5 MGAT4A GYS2 SEMA3D ZCCHC7 MTHFD1L PRPF40B FOXA3 BHLHE40 DYNC2H1 IQSEC1 AGPS MUS81 STX16 GALNT6 CBR3 PIN1 POLD1 UCHL1 CYP46A1 ADCY1 CACNA1D MIOX CDC20 BMP7 H3C6 XRCC2 NODAL EFNA5 CDS1 SOX17 GGA1 ACSS3 LPCAT4 PDE11A H2AB1 SLC4A4 CD34 MAP2K1 FGF14 STK36 EPX NOS2 ATP6V1E1 DBT KCNQ1 GPD1 B3GALNT1 SAT2 NAA38 SREBF1 VEGFA F13A1 FTCD DTX4 H4C11 IMPDH2 ACY1 PGR SRD5A1 BTK CD82 COX6A1 SCNN1A RIPK2 SPIRE2 LAPTM5 RAMP1 GALNT10 GDF6 PTPRB AGT FAR1 AKT1 NEDD4 HSD11B1 SLC2A4 ATF2 RNF125 ACSM3 PTTG1 GALC CPT1B SEMA4G SGK1 FADS2 PPP1R12B NDUFS6 HTR7 TNFRSF4 SNRPF ITPKB ENO1 NPC2 PAPSS2 CD9 TCIRG1 HAP1 RPL17 EIF4A3 ENTPD8 TGFA PAPOLA SMAD9 ALDOB SFRP2 UQCRFS1 RYR3 PTS FOSL1 RPL15 MAGI1 VCL CASP10 PSME2 INPP5E E2F2 PLD2 MAP2K2 FLCN CAPN1 UBA6 AKR1C3 RASGRF2 PMM2 FLNA NPY1R CASP3 HLA-C GALM MLST8 LY96 MTMR1 TNFRSF9 AURKA PPID INHBB ENTPD6 AGPAT4 PROS1 GPAT2 CSF2RA EBP ALAS2 B3GAT2 DUSP16 MAFA EIF4E ADH6 PIGF OR10AD1 IRF5 GGT5 STAG1 SLC25A4 PPP1R3C CDKN2A IRAK4 MAP2K3 NSF CCL4 RPL18A CCL3 CCR3 HYAL1 NCF1 GLCE COX17 ATP6V0E1 ABCC11 MYH11 UNC5C CA4 CD40LG NGFR DAAM2 FBXO43 ACAT2 FZD9 EPHA6 FARSA WASF2 TYROBP DCPS GNRHR FASLG ABCD3 HDAC2 ENOPH1 PCK1 SUV39H1 PTEN UQCR10 CGN PRLR RYR1 DUSP10 PLXNB2 MAPT PNMT QPRT CKMT2 MCCC1 RPL28 COL4A6 PARS2 KMT5A NPC1 FGF13 CLDN14 CD44 GRM5 SRGAP2 DHX8 ARNT JMJD7-PLA2G4B MAGOHB RAD23A NTN3 XCL2 B3GALT2 PAK5 CPEB1 IL18 NCKAP1L VNN1 ATP2B2 OCLN RAB3B CD58 ABCB6 ADGRB1 PRDX5 DUSP6 PXMP2 AFMID UBE2S CKMT1A ACVRL1 KLRC1 ITGB4 DNASE2 GMPS WARS2 VCAN GATM FCGR2A INSRR CYP8B1 LIF NTNG1 B4GALNT1 RPL22L1 VIPR2 LCLAT1 PTGIR ENPP3 NDUFA11 RYR2 TNFRSF10C RAMP3 NEFH PPA2 ITPA TNXB ARG2 FOS HNF4G PLN CSAD GZMA ABCB1 C1QA B3GNT3 CD63 ENTPD3 GMPPB PLXNB1 CYP21A2 CALM3 VCAM1 PLA2G12A PRKAG2 MGAT4B UBE2I PRUNE1 CUL1 PSD TFDP2 MYLK TIAM2 COX11 TTK APC2 VDAC1 EXTL1 HRAS SYVN1 CA3 POLR3K NAGA SCNN1B GAPDH CCL5 AKR1C2 EXOSC7 H2AC17 ST3GAL1 FEN1 GRHPR CDK5R1 IRAG1 HGD SYK ALDH4A1 FGF7 FMN2 ALG2 SEMA4D ASAH2 CTSD MME PTGER2 RAD51 P2RY10 ALDH2 POLR2E RAB11B EGF CFL2 ETS1 H2AX PDE10A ACSL4 DLD SLC27A2 PXN FECH EHHADH ATP5ME RPLP2 TOMM40 KLRC2 HBEGF ARPC5L MTMR7 GLA CCKAR CDC6 FOXO1 CYP2E1 GRIN1 MICA GPLD1 DNAH2 HLA-B NDUFB7 LAMB3 WNT2B FLNC HDAC1 KLHL13 FZD4 ULK1 GLS MAP3K6 MYL6B DDO UQCRB SULT1A3 LPCAT1 IL12A NT5E VAV2 SELE ODC1 NECTIN1 CSNK1E CD247 PERP C1S NPL CNGB1 HYAL3 TRAF4 CDKN1C CXCL1 EPHX1 NAGPA SLIT2 AHCYL2 TJP3 CNDP1 MYD88 HGF TNFRSF10A ABCA8 AK3 SLIT1 BIRC3 NEIL3 ERBB4 MYLK2 NDUFB2 BIRC5 NCAM2 ELOC INHBE RRAS2 ATP6V0C ACVR2B PARN COX4I1 EPHA4 CTBP1 IL7R PIPOX ENDOD1 MAML2 DUSP9 HIBCH CDC40 ICAM2 PSPH MAP2K5 WNT11 SEMA4A GPX3 GSTZ1 NME5 KIR2DS4 SEMA3A AQP3 EXO1 ACAA1 SSH2 ACOT7 WEE2 PIK3AP1 CRYL1 CTSS NDUFA3 AGPAT1 UQCR11 FGFR2 FLOT2 UBE2J1 TRIP6 MYH7B SEMA5B ARHGEF6 INPP4B EARS2 CYP11A1 HAAO RPL29 PLIN1 GAMT SNRNP40 SEMA3B ATP2A1 PIGN RAB11FIP2 CKB PRKAR2B GSTT2 TUBB8 ELK4 APRT THOP1 CP MANBA ACADS PLCD4 COX7B BTRC CRAT CRY2 UXS1 ABCB7 SEC61A1 ATP6V0B CCR9 PAH NSD2 CD1E COL1A1 PLCD3 FYN ST6GALNAC3 MAPK8IP2 NKD2 MID1 TCF7L1 FGFR3 CHST13 PDGFB NDUFS5 UQCRQ NUDT9 IL17RB PTGER3 IFT57 COXFA4 RDH5 SH2D1B MYH14 ULK3 PIGL MAP2K6 NPY5R RBPJ DAPK2 GNGT2 LDLR CPT1A PI4KA DPYS SV2B MSN CTSH IL2RA ENPEP HSPA2 BMPR1A FGF1 RFC2 CSNK1A1L STX7 GSTK1 GABRP KRT18 ITGAX SORT1 SNAI2 AARS1 PFKFB3 MAP2K7 CPS1 DBF4 ITGAD RPL10 YWHAH CAMK2G HS6ST1 PPT1 AMDHD1 GPR37 PSMD7 HSD17B6 EXOSC5 CREB5 CRK DHCR7 ACP3 COX6C VEGFC RPS6KA5 SPRY2 ZFYVE9 B4GALT7 COX5A AMY2A SGCD DGAT1 OR1L8 BMPR1B POLE2 DHRS4 NME4 UCK1 BUB1 BDH1 INPP5J SPCS2 LPAR6 CYP17A1 HIP1 CYC1 P2RY6 PISD CSGALNACT1 OGDH AOC3 TP73 RPS5 CNTNAP2 F2R IFNLR1 VPS37C PPM1A EREG ABCC6 PIGV PTGES GRIK3 CDA DGKZ P2RY11 SGCA LAMP3 SF3A2 BLNK WNT2 TACR1 ATP1A1 UGT2B7 UNC5A TBXA2R PKM SLC9A1 HEXB GALNT18 LAT ZBTB16 PIP4K2B MGST2 PPP2R5A ITGB6 AGMAT IL6 ITGA8 E2F5 FAS ARPC1A SDC1 IL6R MTFMT ITGB2 JAK1 HS6ST3 CLDN1 CCL4L2 SEC61B WNT10A RALGDS PSMB10 CR2 IDH3A CHRD CA14 ITGB7 TBXAS1 PSMA7 TG IDH1 STX12 PIGA CD164 TUBA4A REN RPL41 PDE4B ELK1 EDC4 ABLIM1 SOCS1 GAB1 SNRPD2 TLR1 BCL2L1 AMPD3 ALOX15B CYP1A2 SNCA PTGIS DYNC1I1 TLR2 POLR2F MPDZ FTH1 XRCC5 ATP5F1B SOAT1 WNT9B CYFIP2 IDS PPP1R1A F5 PRKAB2 IFITM1 RPL36AL SPCS3 CCL18 FGF2 SORBS1 INPPL1 VAMP5 LRP2 AGPAT2 GTF2H5 NRG2 GPAM RAET1E GALNT16 SLC11A1 YARS2 PPP3CC RAB11FIP5 ARNT2 NR1D1 ATP6V1B2 CR1 CYP2D6 DOCK1 HLA-DOA CADM3 PRKX PLPP1 BMP6 MADCAM1 ASAP2 GUCY1A1 NDUFS8 SELL LTBP1 CD226 SH2B1 DPYSL2 IDH2 UST GGH ALPL HMBS PSMC6 DHH NTSR1 H3-5 ATP1B2 ABCD1 KNG1 ATP6V0A4 ERO1A NMUR1 BDKRB1 H2AJ ATP5MF FXYD2 DAPK3 AHCY PIM1 COMP UBA52 HNF1A DBH PECR RPL18 PYCR1 RPL26L1 DGKB ATF4 ABAT SLC25A10 CYP1B1 GNG3 CFD FABP5 NPAS2 VPS37B ADRA1B FABP3 IL15 PXMP4 F3 CDH3 TGFBR2 GNG11 PLA2G7 TSLP OXCT2 IMMP1L CDC45 SORD PYCARD CTSA KLRC3 RRM2 NDUFC1 GUCY2C THBS1 DAB2 KCNMA1 HMGCS2 PDE6B TNFRSF13C PTTG2 GNAZ DES CKM PLOD3 HPRT1 CDC25A GIPR ST8SIA5 CTNNBIP1 RPL8 ABCG1 ADRA2A UBE2L6 UGT8 ACSS1 CA5B STAG3 RALBP1 TUBA1C CSGALNACT2 LAPTM4A HTR1B B3GNT4 LPL GALNT14 MAPK12 ROBO3 VWF MYL9 UBE3C GALNT3 VANGL1 DLL1 PAK6 HS3ST3B1 GLYCTK CARS1 GPR83 RALA DOLPP1 PLA2G5 STUB1 COX7A2 IL1A RPL37 NDUFA7 HS3ST3A1 ATP5F1A SERPINC1 COL6A1 CCNB1 CD72 ADORA3 MYH10 CYP26A1 FGD1 SLC17A5 HK2 AK1 PRKAA2 RO60 TAF10 AASS F8 CYP3A43 PHPT1 CAMKK1 MAD2L1 ITGA10 TREX1 ABO TRIP12 GALNT8 SERPING1 ASAP3 SLC27A4 MAP3K1 ATP4B FGFR1 ITPK1 ABLIM3 RPL13 COX8A H4C9 CARD9 CTSC VEGFB MCEE ACSM5 ITPR2 SH3GLB2 COL6A2 CLDN8 ADCY9 STAT3 PDHA1 CS ACER2 ALAD CCNB3 AQP1 CHERP INHBC RASGRP2 ABCB4 TRAF2 GRIK5 GPI NDUFA8 AGAP2 PRDX1 RPL4 HEXA ARAP1 CRB3 KIR3DL1 HRH1 PIAS2 SLC1A2 ALG3 NFKBIB IL18RAP CKMT1B IL1RAP LTB4R2 ATP5PO PANK1 MACROH2A2 ARRB1 HRH2 PDE1C YKT6 FMO2 ACACB RBKS BUB1B NEGR1 MCM2 EPHA2 PATJ WEE1 SSTR1 PTPRN2 MKNK2 S1PR1 B3GAT3 G6PD NNT PSMA3 PDE3A LCK RAC3 H2AC8 AMY2B GSTA4 HSPA6 ENTPD2 ATG4A CD55 PTK2B SHC3 IGF1 OSM PFN4 AKR1A1 MBOAT1 JAM2 SEPSECS IL12RB1 FH NTRK2 CUL3 UBE2C FBP1 LAMP2 AQP2 YARS1 ASPA GTSE1 UGT1A6 CA12 GSTM3 DNAI1 NDUFS4 GABBR2 EPHX2 C4A ALCAM RPS2 SERPIND1 MS4A1 RPS29 GRIA1 TKT KCNMB1 ESAM SOS2 RBX1 AMACR CD79A ALDH7A1 BAX GZMB AMH DDX3Y ATP5F1E ATP6V1C2 ATP6AP1 GALNT11 HTR2B PPARGC1A CHDH ADRB2 TAS2R31 PIGO MAN2C1 GABRB2 TM7SF2 PTAFR FMO4 PSTPIP1 PEX16 KLK3 CYP39A1 DGAT2 ACOT2 PFKL SSH3 BUD23 CTNNA2 AMD1 ADIPOR2 ALDH6A1 NAT1 IL12B DHRS3 AGTR1 GRAP2 DCK GBA3 CA8 IQGAP2 SH2D2A CD276 TYK2 PPIL2 BCKDHA EGR1 KLRD1 EGLN2 SFN MGAT1 CACNA2D1 AP2S1 CHST3 BAD SMURF1 ITPKA H2BC18 PLA2G15 DUT ERBB3 TKTL1 C6 BCR ACVR1C PCK2 P4HA3 PGAP1 MAOB ATF6 HTT CLTCL1 POLR3D PIWIL4 CLDN3 CA2 NDUFS7 CXCL14 TNFRSF11B SLC25A5 ITGA2 IKBKG IL20RB ST8SIA1 PIK3C2B ST6GAL1 MVB12B ACTC1 B3GNT7 INPP4A PGLS WNT4 CHSY3 RPS28 GABRD SCD GLB1 MASP2 LHPP LRP6 CACNB2 RIGI ARRB2 LEPR B4GALT6 AGAP1 DTX3 AXIN1 TCERG1 RPS19 COX6B1 NDST3 SERPINF2 KHK CYP19A1 EPN2 CAMK4 BCL2 ABCA7 GGA2 CYCS EPN3 STIP1 MCOLN1 RPS6KA4 ATP6V0E2 WNT5A PRDM4 ACLY PEX13 CXCL12 SEMA6B CCR6 PDE2A PIK3CB PRKCA ABCA6 PGAM2 ITGA6 CPA3 SOCS7 APP RAPGEF1 ACE2 LRAT EPAS1 CAMK2D KCNJ1 BACE2 CTSF OGG1 TDO2 IPMK GPR156 P2RX5 ASIC2 CFLAR AMY1A ITGB3 SERPINA5 CSK GPAT4 CD59 MGST1 MGAM AVPR1A PLCB4 SLC8A2 PRKCQ ARFGAP1 BPNT1 CTH CDK6 LILRB3 CHST6 NME6 SCIN TACR2 VANGL2 NLGN3 SERPINA1 APEX2 CCL22 MET FCGR1A TAF9B SGCB CYP3A4 BUD31 RPL6 UBE2QL1 SNRPB TLR9 NCF2 NAPSA HMOX2 SETMAR CAV2 TNC MAP3K20 XYLT1 GALNT17 JAG1 PRPF31 FZD10 H2BC26 ANPEP MPL BET1 CHKA NRCAM CYSLTR2 RPLP1 IFI30 SFRP1 DUSP2 BDH2 AVPR2 ESPL1 ATP6V0A1 IFNAR2 SETDB2 STK3 HPSE RPS15A FGF18 TAS2R14 PIGM PRKACA CTF1 H3C8 TOLLIP SHC2 LEF1 GNAS PDGFRA HSPB1 ACY3 GP6 HPD PDE4A CCR2 PTCH2 CCNG2 MAPK13 ABCA5 DUSP5 ALDH9A1 UPB1 EFNB3 PPP3CA ARSA NDUFB4 PPP2R2B NME2 UBE2E3 ERCC1 ST3GAL6 H2AC18 GLI3 DGKI MPZL1 CCL25 SDS SLC12A2 RPL27A CHIT1 ALS2 CCNE1 C5 GABARAPL1 CDH2 MTHFR FCGR3A GSTA1 DNM3 EZR CXCL11 MYC TAOK1 MAN2A1 AK7 CACNA1H OSMR CDO1 ICOSLG MYH3 STEAP3 MAML3 SUMF1 GYS1 BLM SNRNP70 CSNK1G2 CHRM3 SLC18A2 RAPGEF4 RXRG GMPR GAL3ST1 SC5D C1QC VTA1 UBOX5 GRID1 CREB3L4 PTCRA AOC2 GRPR CPOX FMO5 CALCRL ADH1B TARS3 BBC3 RFK ATP1A3 FAU GALNT12 C1R SULT1A1 TAF7L LIPC PIGS GAD1 ACAT1 RUNX1T1 WNT9A NEFL PIGQ GRK2 SMO CACNA2D3 NRAS SPI1 LAMA5 CCL19 ABCA9 NFASC FXYD4 AP3D1 FZR1 PPP1CA SETD1B THOC1 ABCC8 MPG DMGDH DHDH GDA SART1 EPB41L2 ENDOG GALNT15 TUBB3 HMMR ACADSB ITGA11 GUCY1A2 ATP6V1B1 TRDMT1 LARS2 MAN1A2 HNF1B ENPP6 ARSB CACNA1I ACE ITGB1 PDSS2 ENO2 TPM4 PIP5K1C TARS1 PFKM C5AR1 CCR4 LSM4 TENT4A MAOA CPT1C MYO10 RPL36A CADM1 NLGN1 MPHOSPH6 ABCA2 GNGT1 HSD11B2 ATP5MC2 CALD1 TNNC2 SOCS5 LPCAT2 CCL20 PRKCB ADCY4 LGMN PSMB9 RPL3 PTH1R CD79B PGP TEC IRAK2 DGKH KLKB1 CREB3L1 CCL8 FZD6 TFPI GALNS OXA1L GCH1 PHOSPHO1 YWHAQ POLA2 DOT1L MARS2 TNNI3 CD7 PNP DNALI1 CCNA2 P2RX1 TSNARE1 RDH11 F2RL2 ELOVL2 CYP2S1 MAPKAPK5 RPL34 TRAF1 SDHA PPM1D PNPLA3 FN1 PRKN PPT2 RPLP0 XRCC3 GCGR CXADR DAPP1 BBOX1 KIR2DL3 PTDSS2 PEX3 NCOA4 NDUFB6 TNFRSF18 MAPK14 GCNT2 CSNK2A2 FZD8 ABI2 P2RY2 XRN2 CDH1 FZD7 IL20RA OXCT1 DTX2 NDUFA5 DNTT BCAT1 CAMKK2 GNAQ RHEB ALDH1A1 RPS26 BHMT MPV17L ATIC IMPDH1 RPL13A PLCG2 IL1R2 GNAI3 CYP26B1 IL6ST CCL21 VTI1B CD1C LFNG LRRK2 GUCA1B SEMA5A PARVB VAV1 CHPF2 STON1 FGFR4 CACNB3 STAM2 PFN2 CD80 FCER1G IQGAP3 ASH1L HSD17B2 TNFRSF19 EFNB2 CCDC12 HAGHL CLTC RDH16 CXCR5 HSPA9 TAOK2 GNRH1 NDUFA9 ATP5MG SHC4 RPL35 TRPV1 PRSS3 ST3GAL4 STX19 C8G IL13RA2 ECSIT SEC61G ALDOA SSTR2 ZAP70 OXTR RPL30 PIK3CG PTPRR GGT1 DHFR FGF9 IHH H3C13 ABCB9 HAL ALG13 ETNK2 CYP27A1 CLCF1 PARP3 RAPGEF3 AOX1 IL17B NDUFB10 PSD2 INMT SCNN1G PRKCH BMP4 UQCRC2 RPS6 CDKN2B PSAT1 VAMP2 VTN NCOR2 PFKFB2 BCAT2 PC TIAM1 MSH6 NKX6-1 CXCL2 PORCN IL9R BPGM SRM OR2A1 NR3C2 CLDN10 DVL1 MAPK10 RPS3 RUNX1 ATP1A2 HNF4A SMUG1 PEX11A RFC4 CXCL10 ABCA1 HES1 NOS3 EPHB3 PPP1R14A KCNJ11 CNGA4 CCL14 CYP3A5 LPAR1 MTHFD2 RPL35A MYH9 STAT1 ABLIM2 GALNT9 EPOR CHKB CD86 NRP1 ACADM ATP6V1H H2AC6 PARVG FPGT PLAUR IL12RB2 COL5A2 GNPTG AXIN2 RELN DDIT3 CLDN15 GABRB3 SGO1 SCD5 RSL24D1 ABCC9 SIAH1 PDE7B ATP6V0D2 CERK PIGK NDUFB8 ST6GALNAC1 EPN1 PVR OGDHL SV2A MICB CHRNA5 GNPNAT1 RICTOR NANS DTX1 CDK1 DCN HCCS NRXN3 CCL28 SMAD6 ICAM3 CDC34 TNFSF15 TFG GRM1 GABRQ IRAK1 LSM7 ACO1 HS3ST2 MAN2B1 F7 RPS17 TP53I3 STX1A POLD3 PDE3B NLGN4X AGRN NGEF RNASEH2A CDC25C CHST12 BST1 TKFC SEMA4C STK11 KIT LDHAL6A ELOB WNT7B RPS4X GLI2 DNAL4 LIPG CNR1 DPM2 CHST2 GAS1 TOP3B ABCB10 ERBB2 PRG2 BNIP1 E2F1 GRIK2 IDH3B KDELR1 DGKG TNFRSF14 PLCB1 GTF2H4 ANAPC11 GAB2 PHKA1 NTN1 RDH12 UCKL1 PIWIL2 IL18R1 RAD54L CCNA1 GNA15 GALR2 GPT PRICKLE1 ALDH3B1 ACOX1 NDUFV2 MAPK8IP3 IRAK3 PLAU ALDH3A2 RAPGEF2 POLR2J GSTM5 TGFB2 SDC4 CCNE2 PRODH SMC3 CTSW CLDN5 MC1R ATP2A3 SRGAP3 TYMP KCNMB3 TUSC3 CFB LTB NECTIN4 PLTP H2BC15 MPZ F11R ID2 STX2 CHRNA1 EPHB6 STX1B CYP4F3 NDUFV1 CFI STAT6 PHKG1 SPDYA DYNC1I2 NTN4 COXFA4L2 LAMC3 CLDN2 TNFRSF10B CCND3 CHEK1 FZD1 PTGES2 RALB PSD3 HS6ST2 GLDC COX5B E2F4 EPB41L1 SPRY3 LAMC2 ATP5F1D POLR2I RPS21 BLVRB GNPTAB NPR1 ATP6V1G3 POLR2J3 TGM2 UBE2M GPX1 MBOAT7 TAS1R3 MAT1A PTPRJ NDUFS3 SMAD3 EDA2R ID1 SRR PTPRM ECH1 MYBPC3 PSMA1 RAB23 COX7A1 TAP1 NTF3 THRB C7 SCLY BDNF CDK4 DNAJC6 ALG1 RPL24 CAV1 VEGFD ACOT1 MAP3K14 TLN2 FBXO2 B2M MMP7 PIGR SRF TSPO NAMPT CDH15 ATG4D COX4I2 IL11 TNFSF9 TFRC EPHB4 SPHK1 RPS6KB2 MAVS AMPD2 ATP6V1G2 FZD5 LPCAT3 HLA-A CCL3L1 CD68 FUT6 MAT2A SPTLC2 TNF CES1 GNA11 RAET1G NDUFB9 LAMB4 IQSEC3 DNASE2B COX7C SEMA3F DDB2 ATP6V1F CACNB4 RFT1 H2BC9 UBE4B IDUA LDHC H2BC5 UQCRC1 PLAT CASP7 GALNTL6 FMO1 ASS1 EHD3 PAX8 CREB1 NHEJ1 PLK1 RPS20 CH25H CD40 NT5M ISYNA1 GALR1 KMO CXXC4 RFXANK IDO1 POLR3G DAPK1 VNN2 H2AZ1 PPCDC UNC5D HLA-DOB NME3 IL1R1 H3C10 PLCB3 ACSL6 TNFRSF8 HK3 FMO3 NHERF2 CSF3R PYGB SDC2 LAMA3 ACTA2 MGAT3 MAPKAPK3 TBKBP1 MAD2L2 CAMK2B CTSV PARD3 ADO EIF4E2 PLA2G6 SOCS3 CACNA1C H3-3B ADCY7 MSH2 PTGS1 CHRM4 CYP51A1 NDUFC2 TPI1 PHGDH DECR2 TNFSF10 SNCAIP SEMA3C L1CAM PDE1B THBD MBOAT2 DSG2 PKMYT1 GCNT1 PRKCD SYNJ2 TPMT TPM1 EDN1 LDHD HNMT MAP2K4 TNNC1 RPSA PPARG CXCL8 PMAIP1 HCK ACOX2 PGF PIP5K1B AUH GLI1 NDUFA2 SEC63 SSBP1 EDA SPIRE1 COL5A3 DEGS2 PDE4C KCNMB2 TAS2R20 H2AC25 AMPH NDUFAB1 NIT2 LTB4R GRIA4 PARD6G MNAT1 KCNB1 BET1L ICAM1 C9 AKR1B1 ALDH5A1 NME1-NME2 BMP8B RAB5C ALAS1 MRAS H2AC11 ETNK1 RPS15 FGF12 IL2RB ITGB8 TXK TLR5 ROCK2 CYP27B1 H2BC11 ADRB1 SDHD GOT2 ABCC5 NOTCH2 THBS4 SGPP1 ACO2 DRD2 H4C14 UAP1 SRD5A3 SAE1 LEFTY1 ITGA7 THY1 GNA14 CHRM1 ADORA1 EXOSC9 RXFP1 LTC4S ADI1 RAB11FIP1 BAIAP2 LIMK1 NCF4 GADD45G ULBP3 CYP1A1 EMD PDGFRB ENO3 NDUFB5 SLC9A3 SIGLEC1 NEDD4L MGRN1 DNAL1 BCAR1 SMURF2 PHKG2
